Paper: PMC8387906
Source: Rummagene, which extracts columns of genes from supplementary tables. Genes are given as human symbols even where the study used another organism, and not in the table's order.

Column: mmc4.xlsx-Table_S6-Unnamed_0
Caption: still served as DEGs in the five paired clusters, especially in the LZ_b cluster (**Table S6**)  Table S6. Genes were upregulated specifically in CSF-DLBCs compared to normal GC B cells, related to Figure 5
Genes (24): RRM2 NUSAP1 PHF19 HAUS1 SH3TC1 NCAPH2 TIMM50 RGS16 EML6 DMAC1 SMC4 DUS1L CHCHD1 MYBL2 PKMYT1 CENPU NT5DC2 LAS1L MRPL13 METTL26 CCDC167 PHF6 PTTG1 EZH2
